Gene lists read by software from the paper's tables and supplementary files (Rummagene). Names were converted to human gene symbols, whatever the organism studied; row order is not kept.

Genes (631): TSPAN32 LILRB1 CA1 MS4A3 FCGR3B P2RY8 NLRP12 IL2RB CD8B CEACAM4 LILRA1 PLK4 CDCA4 CXCL1 PVRIG GAL KCNB2 FGFBP2 CCL19 GFI1B GZMM TRAPPC3L CD48 TBX21 PLPP4 PKMYT1 CD226 NCR3 PLA2G2D RUNX3 S100A12 CTSG TTC24 HYAL3 BPI RFX8 SKA1 GATA1 OR5AK2 NIBAN3 CTLA4 IL4I1 NDST3 SLAMF6 P2RX5 IFNG GTSE1 CD40LG VIP KIR2DL3 HK3 MMP8 SKA3 SLITRK2 GNLY PF4 ICOS PAX5 M1AP PF4V1 CEACAM5 PTPN7 TRAT1 HVCN1 ZC3H12D CSF2RB LTA HRH2 PTGER4 SLC22A4 PTPRCAP PSTPIP2 PROK2 PLAC8 CLEC4G SLAMF8 FCRL4 KIF19 UBD TNF IL21R SPC24 CNTF KLF1 PMAIP1 PTGER1 E2F1 HEMGN RUMY4 ADGRE2 JAK3 NDST1 NKX3-2 TREML2 FCRL3 AIRE CD79A S1PR4 FAM178B IFIT1B SCML4 CXCL10 GYPA CST7 NUGGC GLT1D1 SNX22 DTL ATP1A4 ABCA13 KIR2DL4 IL1B P2RX6 CCM2L REM2 TCL1B UBASH3A TIMD4 RASGRP1 OR2W3 MAP4K1 PDCD1 ORC1 TMCC2 TCL1A C16orf54 CDT1 C5AR2 LY6G6F RASAL3 PADI4 DEFA1 ABLIM2 CNR2 TCHH IL12RB1 PIK3CG CD6 DNAH10 FCN1 NRIP3 CXCR1 ANXA2R MYB ADGRE3 KLRC4 ICAM4 TMEM26 CD79B CRLF2 SPATC1 FCAMR CDH4 CENPU VCAN CD5 GP9 SIRPB1 CDCA5 TIGIT NOXO1 APOBEC3B TNC SHQ1 DNTT TNFRSF13B PI15 FANCB DPEP2 CRTAM ZAP70 CXCL8 SIGLEC12 SP140 ANKLE1 CETP CARD11 FPR2 SPN ITGA2B CFP CENPF TSPO2 CD5L FFAR3 PTX3 GFI1 TLR9 TROAP ACKR5 SH2D1A GRAP LCK PYHIN1 ANKRD61 SEPTIN1 LAG3 PCSK6 CHRDL2 IQGAP3 RELT BATF IL22RA2 NRROS ADAM8 S1PR5 S100A9 HCAR3 AHSP C19orf38 GPR18 HAPLN3 APLNR TRIM58 RGS13 CD3E P2RY10 RHCE HBZ OTOF OASL BANK1 MARCO LY9 CXCL5 TNIP3 PAQR9 MEFV PPBP FDCSP TIPE2 CDA ITGAM SERPINA9 ADGRG3 TREML1 MYCT1 CLEC4A RFESD LMAN1L BCL2A1 CCR7 P2RY13 LILRB5 TERT VPREB3 FCRL1 GFOD1 IL2RA MMP9 CXCL13 CD1C ZNF80 CD22 LEF1 CD244 CALHM6 E2F2 OTOA MARCHF1 GYPE EPX DNASE1L3 CCL22 TMC8 FRZB SHISAL2A AIM2 MCEMP1 CLEC5A GPR84 CCR4 GP1BA TLR2 ASTL CHI3L2 CHRM4 SIGLEC14 IKZF3 CD3D NFAM1 SEMA3D SLC22A15 GPR174 HBD ABI3 CRIPTO NLRC4 TMEM156 TNFSF8 CHIT1 CLEC4M NPHS1 RUBCNL GCSAM IL34 SIGLEC11 CEBPE CD163L1 SLC28A3 ADCYAP1 TNFSF11 CEACAM8 CSF3R ITK IRAK3 KEL GZMB ELANE CCNE1 CD8A IL7R PTCRA KLRD1 CLEC12A CD69 GPR141 DEFA3 POU2AF1 DQX1 CTSW RGS18 HLA-DOB CHST13 FCRL2 SPINK8 CASP5 APOBEC3A SLC9A5 HBA2 AURKB FAM111B LILRB2 KIF21B FPR1 FOXP3 SPIC EXOC3L1 TREM1 ADD2 OSBP2 CD247 NCR1 TARM1 CARD9 DTX1 DEFA1B ITGAD TBC1D10C ADGRG5 MKI67 GREM1 LCN8 CXCR2 SIRPG CCL21 EPB42 CLEC4D CPLX3 KIF17 BTNL9 CLEC17A PRTN3 TNFRSF9 CLEC11A TNFAIP6 CLEC6A RASGRP4 PHOSPHO1 PCLAF RHAG RCSD1 FCAR HBQ1 TESPA1 SNX20 MYBL1 MYBL2 HMBS IL21 MMP25 LTB NPY5R SAP25 RGL4 ADORA2A ATAD5 RUMY2 PTGS2 CD300A PNOC VSTM1 C11orf21 KAZN RRM2 CD84 NKX2-5 HBA1 PRAM1 PDE6G SNCA CD19 PRG3 ZNF367 ARG1 MMP3 TRIM10 CR2 TNFRSF13C BST1 FUT4 ARMH1 NLRP3 GZMK CLSPN SPNS3 PCDH17 CD28 TLR10 CCR6 EXO1 HJURP SHCBP1 L1TD1 KRT86 SLAMF1 SNTG1 ZNF492 LTF SLC4A1 ARHGAP25 TLX1 RHOH TAL1 RHD CD72 CD3G LCN2 FFAR2 HBB RTP5 SIT1 EOMES MAB21L2 KLRK1 RNASE3 MFSD2B CCNL1 RETN BLK DEFA4 HIF1A ANKRD18A PIRT KAZALD1 NOCT LILRA4 IGLL5 TIFAB SERPINB10 CD300E SH2D1B PKD2L1 CR1L CFAP91 CCL7 TMEM170B CXCR3 NFE2 GRAPL FAM9C CLEC4C LINGO3 MADCAM1 POU2F2 DPPA4 PRF1 ADGRE1 KCNH2 PGLYRP1 FUT7 MXD3 MIXL1 PRRT4 EPHA8 CXCL6 GYPB WDR86 OSCAR CD2 LILRB4 IL17REL POLQ IL24 KLHL6 CPNE5 NOS2 LILRA5 CCL17 P2RY6 G0S2 IL40 CEACAM6 KCNT1 TNFRSF6B ATP8B4 SAMSN1 CCR2 SPTA1 CEACAM3 ACOD1 LILRB3 SCIMP LILRA2 RNASE2 SPTB SASH3 WDFY4 PRSS57 MPO GSDMC GBP5 SIRPB2 MCOLN2 AZU1 GRAP2 CROCC2 VPREB1 STX11 CLEC4E PATL2 FASLG CD300LB EBLN2 STAP1 PLPPR3 STAB2 ALAS2 NR5A1 GAPT CAMP OCM MYO1G TAGAP ZC3H12A DNAH17 S100A8 KBTBD8 MLC1 GNA15 DRD5 LILRA6 PARP15 NMU SIGLEC7 C5AR1 GPR88 TXK HAND1 XCR1 ANK1 SLFN14 IL18RAP BTLA AICDA SIGLEC15 SELL KIR3DL1 TLR8 BACH2 CLC SCN11A CARMIL2 HBM NKX2-3 BFSP2 IGLL1 EN1 CD160 HAL KIR3DL2 CXCL9 CD177 MS4A1 CD180 CD80 NTSR1 SLC22A16 CABP4 IGSF6 FCRL5 RAPGEF6 NPY1R GPR31 BTK CD300LF NME8 FCRL6 LRTM1 CR1 FCER2 GDPD2 CD27 FCMR SIGLEC10 TUBB1 C10orf105 ADRA1B NKG7 SEC14L4 CLEC9A RASGRP2 SIGLEC9 LRRC25 OSM FOLR3 FCRLA RAB44 TAC1 CD96 MTFR2 CSF3 FCGR1A PITPNM3 HTR3A CXCR5 LAX1 CKAP2L KLRF1 EREG NTNG2
Column: pone.0115911.s004.xlsx-Enriched_and_Enhance-Unnamed_2
Caption: All 215 tissue and group enriched as well as enhanced genes are listed in **S2 Table**  All genes with elevated expression in the four lymphohematopoietic tissues (93 tissue enriched, 122 group enriched, and 478 enhanced genes). Genes in bold are exemplified in the paper and shown in Fig. 4.(XLSX)  Click here for additional data file

Paper: PMC4277406
